Paper: PMC4614941
Gene lists read by software from the paper's tables and supplementary files (Rummagene). Names were converted to human gene symbols, whatever the organism studied; row order is not kept.

Column: kccy-14-13-1041691.nxml--Characteristics
Caption: CDK8 aberrations were significantly (all P < 0.02) and independently associated with FGF/FGFR aberrations (**Table 2**)  Multivariate analysis of patient characteristics (N = 391) associated with FGF/FGFR aberrationsGender (female)Breast primaryLiver metastasisMolecular alterations:CCND1/2ARID1ARICTORZNF703RPTORAKT2CDK8
Genes (6): ARID1A, RPTOR, ZNF703, RICTOR, AKT2, CDK8
